Paper: PMC8288000
Source: Rummagene, which extracts columns of genes from supplementary tables. Genes are given as human symbols even where the study used another organism, and not in the table's order.

Column: CTM2-11-e465-s003.xls-Sheet1-id
Caption: seven interaction modules (Figures 1G and 1H). We obtained 187 immune differential genes (Table **S3**)  Supporting information  Click here for additional data file
Genes (130): CXCL11 VEGFA AMH INHBA SEMA6A LCN12 STC1 CXCL12 PLXNA1 CCL23 NR0B2 HCST EBI3 CXCL9 IL1R2 IFITM1 CCL8 SLC11A1 PNOC NR3C1 NR5A2 ULBP3 C8G PLXNA3 CCL11 FAS CD4 GCG PCSK2 UCN CD1C AEN EREG TG CD14 PTGER2 CRIPTO CDK4 XCL2 CD19 SLIT2 CSF1R ELANE BMP7 FGF18 AREG PLCG1 MET AHNAK CD79B LTB4R WNT5A SEMA3G PDGFRA STC2 INHBB LIFR HSPA1A CCL28 F2RL1 DEFA6 CTSG CXCL3 EDNRB LTBP4 DES GZMB OLR1 CD48 GUCA2A AGT IL20RA JAG2 SLC22A17 NR3C2 PTGER4 MMP12 TNFSF15 PSMD14 CCL24 RETNLB BIRC5 PLA2G2A PTGDS ANGPTL1 SCG2 CSRP1 FAM3B TNFRSF17 BMP5 VIP CD209 PLAU IL16 NMB TNFSF11 S100P SPP1 VGF CXCL13 S100A2 GRP FGF19 CMTM7 SEMA3F CXCL2 COLEC12 THRB ULBP2 IL10RA PTN PLCG2 LGR4 ESM1 CXCL10 CR2 GLP2R FABP4 TPM2 IL1A UCN3 NGFR INPP5D CCL15 APOD CCL5 GNAI1 CXCL1 S100B CD3E
